Gene lists read by software from the paper's tables and supplementary files (Rummagene). Names were converted to human gene symbols, whatever the organism studied; row order is not kept.

Genes (124): ABCB9 ACRBP ADGRG1 AFF3 BANK1 BATF3 BCL11B BHLHA15 BLK C1QA CAMK4 CAV1 CAVIN2 CD14 CD3D CD3E CD3G CD79A CD79B CDKN1C CEACAM3 CKB CLEC4F CLEC7A CLIC3 CLU CMTM5 CSF1R CSF3R CST3 CST7 CSTA CTSW CX3CR1 DERL3 EBF1 EEF1A1 FCER2 FCGR3A FCN1 FCRL1 FCRLA FGFBP2 FMNL2 GLDC GNG11 GNG7 GNLY GP1BB GP9 GPRC5D GZMA GZMB GZMH HES4 HLA-DQA1 HMOX1 HOPX IFI30 IGF1 IL32 IL7R INPP4B ITGA2B ITGB3 JCHAIN KLRD1 KLRF1 LCK LDHB LEF1 LEPROTL1 LIME1 LRRC25 LST1 LYPD2 LYZ MIXL1 MNDA MPIG6B MS4A1 MS4A6A MS4A7 MYL9 MZB1 NEURL1 NIBAN3 NKG7 NOSIP OSBPL10 PAX5 PF4 PLXDC2 PRF1 PRSS23 PTCRA RALGPS2 RBM47 S100A12 S100A8 S100A9 SARAF SEPTIN5 SERPINA1 SH2D1B SIGLEC10 SPARC SPI1 SPIB SPOCK2 SPON2 TCF7 TCF7L2 THEMIS TMEM40 TNFAIP2 TNFRSF17 TREML1 TRIM58 TTC38 TUBB1 TXNDC5 VCAN VPREB3
Column: ADVS-9999-e77701-s002.xlsx-major_immune_population_marker-gene; ADVS-13-e77701-s002.xlsx-major_immune_population_marker-gene

Genes (154): ACTN1 ADAM19 ADGRG1 AIF1 AK5 ANK3 ANKRD55 ANXA1 AOAH AQP3 ARHGAP15 ARID5B ASPM B2M BACH2 BIRC3 BIRC5 C1orf21 CAPG CCL5 CCNA2 CCNB2 CCR10 CCR4 CCR6 CCR7 CD248 CD74 CD8A CD8B CDC14A CDC45 CDCA5 CDT1 CEBPD CLEC11A CMC1 COTL1 CRIP1 CRIP2 CST7 CTBP2 CTLA4 CTSW CX3CR1 CXCR6 DIAPH3 DTL DUSP2 DUSP4 EEF1A1 EEF1B2 EEF1G EFHD2 EOMES F5 FAAH2 FANK1 FCGR3A FCRL6 FGFBP2 FHIT FOXP1 FOXP3 FXYD5 GNLY GPR183 GTSE1 GZMA GZMB GZMH GZMK HACD1 HJURP HLA-C HOPX ICOS IGFBP7 IL12RB2 IL2RA IL6ST IL7R INPP4B ITGB1 KLRB1 KLRC1 KLRD1 KLRF1 KLRG1 KLRK1 LDHB LEF1 LMNA LRRN3 LTB LYAR MAL MAML2 MAP3K1 MATK MCTP2 ME1 MKI67 MYBL2 NCAM1 NCR3 NELL2 NKG7 NOSIP NRCAM NT5E PCLAF PI16 PKMYT1 PLEK PLP2 PRF1 PRSS23 PTPN13 PTPRK RCAN3 RRM2 RTKN2 S100A10 S100A11 S100A4 SARAF SELL SERINC5 SESN3 SH2D1B SH3BGRL3 SLC4A10 SPC25 SPON2 STAM SYNE1 TBC1D4 TCF7 TGFBR3 TIGIT TIMP1 TK1 TNFRSF4 TPT1 TRABD2A TSHR TSHZ2 TYMS TYROBP UBE2C VIM ZC2HC1A ZEB2
Column: ADVS-9999-e77701-s002.xlsx-T-cell-subset-marker-gene; ADVS-13-e77701-s002.xlsx-T-cell-subset-marker-gene

Genes (123): ABCB9 ACP5 ADK AFF3 AIM2 ANKRD44 AQP3 ARHGAP15 AUTS2 B2M BACH2 BANK1 BCL11B BIK BTG1 CAMK2D CAMK4 CD247 CD37 CD3D CD3E CD3G CD52 CD69 CD7 CD74 CD79A CD79B CD82 CD83 CHPF CLECL1 COCH COL19A1 COTL1 CRIP1 CRIP2 DERL3 DUSP1 DUSP2 EEF1A1 EGR1 EIF1 ENC1 FAU FCER2 FCHSD2 FCRL1 FCRL5 FGD4 FGR FKBP11 FNDC3B FOS FOSB FOXP1 FYB1 GALNTL6 GAPDH GIMAP7 GLDC HLA-DRA HLA-DRB1 HVCN1 IER2 IL32 IL4R IL7R INPP4B ITGAX ITGB1 ITK ITPR1 JUN JUNB JUND KHDRBS2 LEF1 LILRB2 MAL MANEA MBNL1 MZB1 NCF1 NFKBIA NIBAN3 NR4A1 PDIA5 PLAAT2 PLXNC1 PPP1R15A PRDM1 PRKCE PRKCH RBPMS2 RRBP1 SCIMP SEC24D SEMA4A SIGLEC6 SIPA1L1 SLAMF7 SLC11A1 SOX5 SSPN SYT1 TCF7 TCL1A TEX14 TFEC THEMIS TMEM273 TNFRSF13B TNFRSF17 TOX TRIB1 TSC22D3 TUBB6 TXNDC5 VAV3 ZCCHC7 ZEB2 ZFP36
Column: ADVS-9999-e77701-s002.xlsx-B-cell-subset-marker-gene; ADVS-13-e77701-s002.xlsx-B-cell-subset-marker-gene

Paper: PMC13558900
